Gene lists read by software from the paper's tables and supplementary files (Rummagene). Names were converted to human gene symbols, whatever the organism studied; row order is not kept.

Genes (521): AAGAB, AASS, ABCA1, ABCA10, ABCA13, ABCA6, ACSS1, ACTBL2, ADAM28, ADAM8, ADAMTSL4, ADH1C, ADH7, ADM, ADRB2, AFAP1L1, AK4, AKAP6, AKR1B1, AKR1C3, ALDH2, ALDH3A1, ALDH5A1, ALDOC, ALPG, ANGPTL4, ANKH, ANKRD1, ANP32A, ANXA1, ANXA3, ANXA6, APP, AQP5, ARHGEF39, ARHGEF4, ARRDC3, ASS1, ATP1B1, AXL, BASP1, BBLN, BCAT2, BCL11A, BDNF, BICDL1, BIRC3, BMAL1, BMP2, BMP4, BPIFA1, BUB1B, C12orf75, C1QTNF3, C1R, C1RL, C1S, C2CD4A, C3, C5AR1, CA11, CABLES1, CACHD1, CALB1, CAMK2G, CASP6, CCDC3, CCDC34, CCDC69, CCDC9B, CCL20, CCN1, CCNB1, CD14, CDA, CDC20, CDC42EP5, CDH11, CDH5, CDIN1, CDKN2C, CDKN3, CEACAM5, CEACAM6, CEBPB, CEBPD, CENPA, CEP250, CFB, CFI, CHN2, CHRNA7, CHST15, CIT, CKAP5, CKS2, CLDN1, CLIP2, CMTM3, COL16A1, COL5A1, COL6A1, COL8A1, COL8A2, COMMD8, COX6B2, COXFA4L3, CP, CPA4, CPD, CPNE2, CPTP, CRIP2, CSF2, CSF3, CST3, CTNNBIP1, CTSF, CTSH, CXCL1, CXCL10, CXCL16, CXCL2, CXCL3, CXCL8, CYB561A3, CYB5R1, CYBRD1, CYP1B1, CYP24A1, CYP4F12, CYP4X1, DACH1, DAPK2, DHCR24, DHRS2, DLL1, DMBT1, DNAL1, DOCK4, DPY30, DPYD, DPYSL2, DRAM1, DTX2, DUOX2, DUOXA2, ECT2, EDN1, EFEMP1, EGLN3, EGR1, EHD1, EIF4E3, EMB, EMP3, ENO2, EPB41L1, EPDR1, EPHA7, EREG, ERRFI1, ESRP1, FAP, FASN, FBLN5, FBXO2, FGD3, FGFR3, FHDC1, FHL1, FLG, FLI1, FLRT3, FMO3, FOS, FOXD2, FST, FSTL1, FTL, FUT8, FYB1, FZD4, GALNT1, GALNT18, GAS1, GBP1, GBP2, GDA, GFOD1, GFPT2, GIMAP6, GJA1, GJB2, GKN1, GLIPR2, GM2A, GNG11, GNG5, GNPTAB, GOLM1, GPC3, GPR143, GPRC5B, GSTA1, GTSE1, HAS2, HBEGF, HEG1, HEPHL1, HES4, HIF1A, HINFP, HIVEP2, HLA-B, HLA-F, HOXA2, HPGD, HSD11B2, HSD17B2, HTRA1, ICAM1, IDO1, IFNGR1, IGFBP5, IGSF1, IKBKE, IL1A, IL1B, IL22RA1, IL2RG, IL33, IL4I1, INHBA, IQCK, IQGAP2, IRAK2, IRAK3, ISM1, ITGA1, ITGA5, ITGAV, JAZF1, JUN, KCNJ15, KCNJ2, KCNK1, KDM1A, KEL, KIF20B, KIFC3, KIR2DL4, KLF9, KLHDC7B, KLK11, KLRC2, KLRC3, KPNA2, KRT23, KRT4, KYNU, LAMC2, LAPTM5, LCN2, LMNB1, LMO2, LMO4, LOX, LOXL2, LOXL4, LPCAT1, LPXN, LRRC8D, LTB, LUM, LUZP2, LY6D, LYAR, MAD2L1, MALL, MAP2, MAP2K1, MAP2K7, MBOAT1, MDGA1, MDK, MED24, MEF2C, MEIS2, MELTF, MGAT4A, MGLL, MMD, MME, MMP1, MMP10, MMP15, MMP9, MPP7, MPPED2, MPZL1, MRPS6, MSMB, MSX1, MTCL1, MUC1, MUC4, MXRA5, MYADM, MYL9, MYO1B, MYO3A, NDC80, NDRG1, NDUFA7, NFIA, NFKB2, NFKBIA, NGFR, NHLH2, NID2, NKD2, NME3, NMUR2, NNMT, NREP, NRP2, NTRK2, NUAK1, NUP205, ODAM, ODC1, OLR1, OPTN, OSMR, P3H2, PAG1, PAPLN, PARD6B, PAX8, PC, PCDH7, PDE5A, PDGFRL, PDPN, PGM1, PHACTR3, PHLDA2, PI3, PIF1, PINK1, PITX2, PLAUR, PLEKHA6, PLEKHF1, PLEKHH2, PLIN2, PLK2, PLK3, PLOD2, PLSCR4, PLTP, PMEPA1, POLR3C, PPA1, PPARGC1A, PRSS21, PSAT1, PSCA, PSRC1, PTAFR, PTGS1, PTPRE, PTPRZ1, PYCARD, QSOX1, RAB17, RABAC1, RAC2, RAMP1, RARRES2, RBP1, RGL3, RGS2, RGS3, RHBDF2, RHOB, RNASE1, RORA, RPL22L1, RPL7, RPS6KA2, RRAS, RTKN2, S100A4, S100A6, S100A7, S100A9, SACK1C, SAMD1, SAPCD2, SAT1, SDR16C5, SEC14L2, SEL1L3, SELL, SEMA3B, SEMA3C, SEMA4D, SEMA6A, SERPINA1, SERPINB13, SERPINB2, SERPINE1, SERPINE2, SGCB, SGK1, SH2D3C, SH2D5, SHC3, SHROOM2, SIRT2, SLC12A4, SLC12A7, SLC16A2, SLC1A3, SLC22A3, SLC2A12, SLC39A8, SLC43A3, SLC44A3, SLC46A3, SLC5A3, SLC6A20, SLC7A2, SLC7A7, SLC7A8, SLC8B1, SLC9A1, SLC9A2, SLC9A9, SLPI, SOBP, SOCS2, SOD1, SOD2, SOWAHC, SOX21, SOX6, SPDEF, SPIN4, SPINK4, SPINK5, SPON2, SPRR3, SRGN, SRPX2, SSBP2, STC1, STMN3, STOML1, SULF2, SUSD4, SYNE2, SYNGR1, SYNPO, SYT12, SYTL5, TAPBP, TATDN1, TCEA2, TCIM, TCN1, TCN2, TFPI, TGFB2, TGM2, THBD, TIMP2, TINAGL1, TIPE1, TK1, TLE2, TLR4, TM9SF3, TMEM132A, TMEM158, TMEM171, TMEM176A, TMEM204, TMEM45A, TMEM92, TNFAIP2, TNFAIP3, TNFRSF19, TNFSF10, TNFSF9, TNIP1, TNS1, TPCN1, TRMT11, TSPAN4, TYMP, UBD, UBE2S, UBQLN4, ULBP2, UQCC2, VCAN, VIM, VPS33B, WFDC2, WFDC3, WNT4, ZBED2, ZC3H12A, ZDHHC2, ZG16B, ZIC2, ZNF211, ZSWIM4
Column: 1476-4598-13-130-S3.xls-ControlvsYY1-RNAi_DiffGeneExpFi-Symbol
Caption: To identify potential YY1 target genes in BXPC-**3**  Additional file 3: Table S3Differentially expressed genes between YY1 knockdown BXPC-3 cells and control cells  Click here for file

Paper: PMC4047260
